Source: Rummagene, which extracts columns of genes from supplementary tables. Genes are given as human symbols even where the study used another organism, and not in the table's order.

Genes (15): ANKK1, BRINP2, BTN3A2, CORIN, DAGLA, DCDC1, H2AC13, MAD1L1, NEGR1, NRDC, SORCS3, TCF4, TRIM27, ZNF311, ZSCAN26
Column: 13073_2022_1039_MOESM2_ESM.xlsx-Sheet1-Unnamed_16
Caption: associations of DNAm with depression-PRS were found in the major histocompatibility complex (MHC) region (**2**)  Additional file 2: Table S10. Association statistics for the discovery MWAS and replication MWASs in the adult and adolescent samples

Paper: PMC8969265
